Paper: PMC8872078
Source: Rummagene, which extracts columns of genes from supplementary tables. Genes are given as human symbols even where the study used another organism, and not in the table's order.

Column: genes-13-00187.nxml--Gene_Symbol
Caption: The PrimerBank server was used to design primers of differentially expressed genes [89] (**Table 6**)  Primer sequences and amplicon sizes of selected genes used in the real-time qPCR reactionADMEDN1ANGPTL4NFIL3MSR1CEBPDUSP8GAPDH (Reference gene)
Genes (7): ADM ANGPTL4 CEBPD EDN1 MSR1 NFIL3 USP8
